Paper: PMC329128
Source: Rummagene, which extracts columns of genes from supplementary tables. Genes are given as human symbols even where the study used another organism, and not in the table's order.

Column: gb-2003-4-11-r75-s4.txt--ENSG00000053747
Caption: article: a list of all Ensembl genes with their chromosome numbers (chromosomes 23 and 2**4**)  Additional data file 4A list of all the disease genes analyzed  Click here for additional data file
Genes (200): MKKS CASP10 IL1R1 LEP GPD2 POLR2D HSD11B2 NAT8 ESR1 SGCA TRIM24 GLA MSH6 PRPH2 MAP3K10 SMN1 TNNT2 PAFAH1B1 APP RASA1 HNF4A PTGIS PKLR CD82 RHOD PARK7 PLA2G4A LDLR COL2A1 EPO RHO MAD1L1 SNCA HRG RRAS2 BTG2 AKT2 C7 CRX BBS4 ELAC2 PSMA2 MYH7 TP53 FCGR2A CEBPB RPE65 NRG1 AP1B1 CRB1 PRKAG2 PNMT MYL2 SERPIND1 ACSL3 RBP4 KCNMA1 CGA HAND2 TTN PRKAR1A HNF1A NEUROD1 MYOC TIMP1 MT3 PEX1 STAR SLC2A2 KLF6 IL18 GSTM1 CDH11 MLH1 AMH EDN3 CXCL10 GJB6 MSH2 LRIG1 IMPDH1 GUCY2D CGB3 ALPL TGFB1 NOD2 TSG101 SGCB PMP22 NOS1 PRPF8 RB1CC1 COL9A1 LAMC2 GATA1 BRIP1 NR3C2 FKRP MXI1 C1QA SGCG BRCA2 PTEN COL9A3 COL9A2 MLLT1 DHCR7 EDNRB MYLK2 BBS2 PMS2 IL18BP PCM1 PPM1D LMX1B RPGRIP1 EGFR TNNI3 PLA2G7 CDH1 PTCH2 PRNP LAP3 ITGB4 ACTC1 PTGS2 TST IRF1 MPST PSEN1 SLC2A4 MEFV AIPL1 TFG TPM1 CFTR MERTK PRPF31 PLA2G2D S100A9 AGTR1 ELF4 RP1 SOS1 MYBPC3 COMP TPR MBL2 MAPK8IP1 SLC67A1 APOE TRIM32 TWIST1 SLC26A2 MATN3 APC MAP4K2 EGR2 CBX8 IL6 GOLGA5 KMT2A SOX10 ARFRP1 TPM3 PRPF3 PSEN2 EPX CAPN3 CTNNB1 PSMA1 TULP1 FGFR2 PEX13 NBN LIG1 MPZ PEX10 PROK1 BRCA1 PDX1 PMS1 IL1B UCHL1 BBS1 PCSK1 GMPS TGFBR2 RET CBLIF PEX5 DYSF GDNF CYP1B1 GCK SMO RERE MN1 SCG3 GUCY2C

Column: gb-2003-4-11-r75-s2.txt--ENSG00000075624
Caption: of this article: a list of all Ensembl genes with their chromosome numbers (chromosomes **2**)  Additional data file 2A list of the gene expression libraries in which the genes analyzed are found  Click here for additional data file
Genes (1835): FBXW4 SFPQ ATF3 SLC44A2 SEPTIN2 PRKAR1A DCLRE1C PDIA4 MAP1B NCOA3 AFF1 SPINT2 RSU1 RDH11 NAT9 HSPA5 CLTA ANP32B PGC WBP11 CCND3 SFTPC COL17A1 FEM1B NRP2 RAP2A CD74 RPL5 MCM6 DVL3 PSME2 PRKAB1 ARF3 MCM2 IPO13 IGFBP1 FANCE LY6E ELOVL5 SOX4 AKAP12 CPM BTG2 ADD1 ACTG2 PRP4K EEF1A2 COMT PSMA3 RPS5 IL32 PSMD8 KRT23 MYBL2 ATP6V0E1 MAPK14 TMTC4 EBNA1BP2 GAS7 TRIM32 NOMO3 SENP6 PSAT1 PAIP2 ELMOD3 NRGN GALNT3 HNRNPA2B1 CD99 ERH TBC1D5 MYH11 SCGB3A2 HSPB3 DDX39A FMOD MTMR4 MAPKAP1 SRSF1 GDF15 ENO1 BRPF1 HOPX IFRD1 CKAP4 NID1 WDR1 PLP2 EPHX1 KGD4 SUPV3L1 KIF3C CNIH1 KLK10 CIRBP LTV1 FIP1L1 MSLN CHSY1 HIKESHI SREBF1 SLC7A11 TMEM59 GH2 NAA16 NCKAP1L AOPEP CA1 MYD88 MAP2K3 EIF4A1 ELOB STRAP FAM107A SIRT2 CSRP1 FOXP1 APEX1 ARF5 AIMP2 MGST1 SPINT1 CRTAP TXNDC17 GTF3C1 SLC25A36 ADNP NXT2 BST2 NOP56 COL6A3 FUS RPLP1 SARAF GDI2 PCNA AGT TUBG1 RPS24 CXCL13 TIMM21 SPINK1 SPARCL1 KARS1 USP36 MYH7 XRCC5 NDUFB2 RPL10 ELL2 CASKIN1 PHLDA3 CELA2A SLC38A2 DHRS3 COL3A1 NOX4 DSG2 FAM107B NCKAP1 SEC23IP AZIN1 DBNL GCAT MTCH1 GRK2 DDAH1 ODC1 ITGAV RNF10 HK1 STEAP3 PLEKHB1 SCG5 ISCA1 TNFAIP1 RRM1 BANF1 MGST2 GSK3A CD46 TUBB2B PSG8 COL2A1 ATRN OGT HAGH DOCK5 DNAJC25 UBE2R2 BPIFB1 PLP1 MYOZ2 FBXO9 RAB40B SERP1 ARPC2 PABPC1 TRIM14 SUB1 IGFBP7 PPP1R8 PDLIM3 MORF4L2 GPNMB ANPEP APPL2 RRAGA EHD1 WDR41 GPM6A CBX5 TMBIM6 PFDN5 ENO3 RNF8 PLAU VPS35 TG CAPN6 CCDC25 RPL22 ASAH1 CPB1 CCNL1 TPR NOLC1 KRT19 PEDS1-UBE2V1 SH3GLB2 ATP6V1A RASSF4 RNASE1 UBA5 ATP6AP1 SYNE1 BMP4 LUM MYL9 COL6A1 RPL3 DSP SRGN RPL28 RPL13 CAMKK2 SEMG1 TNFRSF12A PI3 TFG RBM4 PER2 H3-3A TUBA1C GFAP IDH3G MBD2 EXOSC10 ANKHD1 BRD8 FGB ZC3H12A ST13 TCAP BNC1 TUBB4A MYOM2 NABP1 CA2 CALM3 GNAS SLC16A5 NAGK LTF PSMA5 TPX2 USP32 DYNLT1 SUPT6H MAPK6 KRT4 ZFP36L2 PERP NASP DLG4 ADAM9 CD8B GABRP FAM50A SRSF3 DES ARHGAP44 TRIM28 HNRNPK PPIL2 FURIN CMAS TIMP1 DDX27 DDX50 ALAS1 SCGB1A1 GULP1 TLN1 SPTLC1 STARD7 DCAF11 ATXN7 RPS25 MFSD6 GGA2 BFSP1 LRP6 PCMT1 PDK2 MUC4 GALNT7 TM2D1 EIF4G2 SGTA GRHPR ADIPOR1 SLC5A6 CTSH RBM47 GP6 BZW2 ZEB2 FCGR2A CHD3 PLVAP MTRF1L USP48 KIR3DL1 SYNGR2 LAMC1 MAX YBX3 ATP5PD TMEM69 TGFBR2 ARHGDIB ASCL1 EIF2S2 MTPAP GPC3 SGSM3 PRKRIP1 EIF4A2 LMO4 PEX11A EIF2S1 SH3BGRL LAMP2 PPP1R16A APBB3 TBX3 PPP1R7 NSA2 RAB6A C1orf198 HYOU1 HDLBP TRMO ATP6V1E1 DUSP12 APH1A PDLIM1 TNS1 UCP2 FAM120A HLTF SNAP47 PPHLN1 DAD1 CRNN SUPT20H RPS9 TRIP13 ACTN4 FTL ATP6V1D ILK MEN1 MAL2 SMARCC2 MACROH2A1 ENY2 STIP1 POSTN IL1R1 APOL1 BMP1 BCAN KIF1C CYP27A1 PRCP AREG TIMP2 FIBP EIF3A JUP ZFAND5 MEF2D MMD MARK2 NEFM PCID2 COL4A2 PPP3CA ECHDC2 PEBP1 PCGF1 GPI CEACAM1 ILF2 SKP1 ASS1 ROCK2 RAD21 RPS8 AP2B1 SORD SCNN1A PSMD3 SSR2 EIF2A C11orf58 ACP6 COPS7B GGT7 SIDT2 PKD1 PTGES3 UBB HSP90AA1 CLPS PPFIA1 TADA3 PIK3R3 RPS4Y1 RCN1 SEC13 CPSF1 NUCKS1 TSPAN3 HDGFL3 RPL24 KMT2E CEACAM8 SREK1 LRFN4 ATP6V1B2 UFSP2 LAMB1 SFTPB TIRAP PRKCZ ST3GAL4 STAT1 RASA1 VPS35L HSPA8 MPPE1 CALCA LLGL2 P3H4 SINHCAF CFL1 WDR26 ALDOC TSC22D1 URM1 CLSTN1 YWHAQ COPB1 CNPPD1 PKM PILRA TUBA1B IQCB1 KRAS FXYD5 RPL36 PPL IER3 PPP2CA PLK2 MAP4K5 PSMB7 SEMA3F GLOD4 LDHB NUP50 ADGRL2 TGFBI CCN2 CPSF7 SLC12A7 RPL18 DPT SPARC CNOT3 GABARAPL1 FBL CTSB HNRNPDL PPFIBP1 CYP19A1 CD14 MAP4K4 ABCA2 VEGFA EDNRB COX6A1 PRM2 FAM32A STX7 BRAF STAT6 ANKRD1 RB1CC1 SERTAD3 GAPDH SAR1B CYP11A1 HEPH TCP1 C6orf62 FBXW7 GADD45B UBQLN4 CMTM6 LGALS3BP SAE1 PPP1CA TAF6 TOR1A RAB1B STAB1 NUDCD3 LAD1 CCND1 IDH3B TDP2 PYGM UBL7 RRBP1 POMC KRT13 BCLAF1 CCDC88A HSD17B1 CD207 SDCBP SERPING1 CTSK TJP3 MMS19 IQGAP1 CRIM1 ZNF275 MAPKAPK2 UBE2D3 WDR45B IDS RPL4 MYL3 SMAD2 THADA ARPC1B CCNI TRIR DGKD CETN2 NDST1 CUL1 DTNA NMT1 CD59 EIF4E2 TNNC2 MMP9 SRRT MGAT1 GSN PIAS1 RNF19A SRRM2 VPS72 RAB5B REG4 SSU72 CIDEB EIF1 CXCL8 KIF5B TUBA1A HOXA7 RPL31 NXF1 COBLL1 DDX18 HPS3 RHO RPS12 VPS41 BAZ2A NME1-NME2 SMARCC1 GTPBP2 STARD3NL ITCH SSR3 RBM38 RRM2 EIF4A3 LCMT2 DDT PDE6H NSG1 ATP6V0B CKAP2 HNRNPH1 DDX46 SNX6 SPP1 TSG101 CRYBA1 ZNF106 ARID1B ALB MATR3 GIGYF1 RAB5IF RHBDD2 NOX1 MYH1 COL9A3 PDIA3 IL9R YIPF3 KPNB1 EEF1D MEAF6 BTN3A1 PLAUR AGR2 IPO5 IFT57 FHL1 POLR2E PDCD4 AEBP1 HPGD RPLP0 WAC KLHDC3 JTB ATP5F1A NREP CSNK2A2 B2M ZNG1E ARPC3 XPO7 EFS SNX27 SIGMAR1 GNAT1 FRZB EIF2B2 HSPA9 PGRMC2 PSMA1 PCK2 TMEM175 H2AZ1 RPL8 FXYD6 CD82 CHD1 ATP5F1C CSF3R HIF1A EVPL CPA1 VCL UBE2V2 NFYC EIF3I EFHD1 DNAJC12 UBA1 ANKRD2 PLD3 EPSTI1 CKB CLCN3 RARA LRRFIP1 SYNCRIP ITGA5 SEM1 SH3BP4 CPA4 EFCAB14 FBP1 DYNLL1 BLTP2 SERPINB6 COL1A1 AAK1 DAB2 YIF1A S100A12 RGS16 CFAP410 GSDMD MAIP1 DHX15 ANXA5 KIFAP3 TRAPPC10 AZI2 WTAP C19orf53 ALCAM RASGRP2 ATP5F1E MTMR2 RPL23 RNASET2 CTNNB1 MFAP1 TRAF4 KIT RACGAP1 LRTM1 SDC1 TP53BP1 ZFP36 PARL TOP2B BDH1 NONO UQCRC2 VPS26B SPCS1 SPRR1B TJP1 NFATC3 SMARCA4 PKP2 GMPPB LTAP1 TSPO CEACAM6 NLGN4X PCBP1 USP4 PIGR IL13RA1 HTATIP2 RAB10 BSPRY ZC3H13 RPS19 TRAM1 ITPR3 XPO1 MRPL9 AFP FGF2 KLF5 CAMK2A SNAP25 TIMP3 APOA1 ARHGAP17 DST SPDEF MALL ARAP2 DNM2 CAPN1 CHD4 SNRPB GSTP1 KRT7 CREBBP EAPP MRPL35 TOMM20 LLGL1 APOBEC1 ANTXR1 ITGB4 KLF7 EEF1B2 PINK1 RANGAP1 CARS1 PRL CDC5L COLEC12 SLC37A3 RPL38 LANCL1 CAPNS1 ARHGEF1 RPS11 STAM2 EIF5 MYL7 ITGB1 CSE1L SNX1 KHDRBS1 KDM3B TMSB10 TNFRSF21 FGG TP53I11 MED4 MAP4K1 SEC11A SLC25A5 ZYX NFIC DDIT4 ZNF317 AHSG GLUD1 DOK3 COL5A1 RAB5A FOXA1 MSN ACTN2 COL6A2 SQLE ATG16L1 SLC4A2 CRYBB1 DECR1 NUCLEOLIN BCAP29 PPT1 UBAP2L TMOD3 IGFBP2 GGT1 UFC1 PDLIM4 TUBB2A UTP4 WIPF2 JUND AKR7A2 SON SPINK5 DGUOK PRDX2 PHGDH GOLGA7 RBAK RPN2 RABGGTA C7 TVP23B TTLL12 ADGRL1 PTPRS CDA SSBP4 DKK3 DUSP3 SLC7A5 VPS51 NAV1 LEPROTL1 NUP43 PARVG APLP2 FXR1 KIF12 PRDX6 PGRMC1 ADAM12 CDC42 VWF SARS1 EIF4G1 C1R SPAG9 ROCK1 STMN2 FOS SNRPD1 MAP4 SMU1 HNRNPD LHB NUMA1 CFHR2 SEZ6L2 MFSD1 NDUFB8 RAP1GAP CLU DELE1 APOE CXCL2 HNRNPC RNF13 KDSR ATP5PB RAB2B TRIM22 RSL24D1 SELPLG DHRS2 DHX38 TSPAN13 EPC1 CRYAA SRCAP ATP2B4 HNRNPA1 GSS UBE3C HSP90B1 NRG4 FADS2 PPIL1 CAV1 CD276 STAT3 LMNA RAB5C RAB25 CLDN2 ERP29 CCT8 YWHAH POLH PHF11 MIS12 ROMO1 GNL3 SYF2 BCL2L1 MYH9 DDX5 SLC25A11 SAT1 ALDH9A1 FKBP4 PODXL NFKBIZ SPRR3 G6PD USF1 ITGAM ARF1 FN3K APEH ENOSF1 HDAC1 SRI DLC1 RPL15 ID1 UBE2I STAR MDH2 IL27RA RGS1 RPS3 MYL1 SOD1 PGK1 ARHGAP5 ZNF592 CSTA TULP3 RANBP9 CNOT9 YBX1 RPS7 UQCRQ KAT6B SLC2A3 IPPK NDRG2 ABHD14B TAF8 NSD2 APOA2 DAP TKT HDAC3 BAX RPL21 C2 MTO1 CCT6A SMC4 PPP4R1 TPD52L2 SERPINF1 HIRA RPS3A LAMA3 INSR CSNK1A1 SPRYD3 ATP1B1 FSTL1 MAPKAPK3 POLL PSPC1 SUCLA2 TRIO VTA1 IP6K2 CCDC124 ACTN1 SH3YL1 PRDX3 SNX7 IFI27 VCP EPB41L2 CLIP1 PLS1 ATP1A1 SRSF11 MRPL13 PPP2CB LCP1 TGM4 BAK1 GJA1 DLGAP5 BPI CSDE1 PHYHIP NHERF2 G3BP2 AJUBA CHCHD2 TFEC LAS1L SEC23A ANP32A BNIP3L HNRNPU GKN1 NUDT10 UBAP1 DDX11 LRRC49 COQ5 PTPRF SERPINE1 CAPRIN1 PPP1R12B NID2 TNFRSF10B CSTB MIEF1 CTDSPL ACTA1 NDUFB4 RAI14 SERBP1 TYROBP FDFT1 KLK2 RPS20 MRPS2 KLK3 EIF2B3 FN1 BOC DNAJB1 KIF5A DNAJC7 CDH1 FAM8A1 NR1D1 ABCC4 ITGB5 USP9X MMP19 CLCA2 SURF4 CRYAB TNPO3 CDK2AP1 PFN1 KRT8 GHR SPDYA COL1A2 BAD REG3A SLC7A8 HAX1 LAPTM5 CTSD PHF7 CANX MYCBP2 TMEM209 CD44 DNAJB9 PRELID3B NFAT5 TACC3 PSMD2 PLIN2 PSEN2 EIF2AK1 CKM ZNHIT1 TFCP2 MINDY4 DDX1 CNBP PGD MTHFS CFTR RAB29 VIM SHC1 TIMM13 TARS1 SRP14 P4HA2 ERGIC3 NDUFS1 PRPF19 RAB9A LMBRD1 FABP5 NFKBIA ARL6IP5 TRIM29 RAC1 VRK2 SPAST CS HSPB1 MYH2 ABI1 AARS1 USF2 CD63 CNOT2 S100A9 ARHGAP29 RTN4 TNNI1 ARPP19 RPL29 MCL1 PACSIN2 EIF5B ATP6V1G1 KIF2C TF TAP1 IL1RN RASA4 CTNND2 CTSA PTS PRSS23 H3-3B WNK1 OXA1L SERINC3 RPSA RPS14 IDH3A DPYSL3 EEF1A1 YWHAE GLS DYRK1A CD34 SAMHD1 AP2M1 SMN1 KYAT3 CCT4 BAIAP2L1 FKBP5 IGFBP4 GMDS PPDPF HSPH1 HERPUD1 GANAB HINT1 TPT1 PDIA6 APCS TRIM44 HOMER1 ZNF496 TGFB2 CRISPLD2 RCVRN FZD6 CERK VIPAS39 CALD1 COMMD3 APOH FST EGR1 ALDOA CDK11A SEPTIN11 FEN1 PAK1 SNRPG MFHAS1 DMAC2 BCL2 THRAP3 NT5C2 ITM2B CGA TPM4 IRF2 PYGB PAM GLO1 PKNOX2 TPI1 PRDX1 CRP ISLR TGM5 ALDOB RHOA GMPPA ARF4 PPP2R1A MXRA5 MMADHC FGA RPL27 PIM2 CLEC2D TPD52L1 CHN1 SHISA5 ACTB SSBP3 GHITM DDX24 WFIKKN1 COIL FCGRT NUDT16L1 PRR4 C1QTNF3 PSG6 SGK1 CTDSP2 SMNDC1 PAX8 PRH2 TAGLN TMBIM1 ALKBH7 C3 RGS5 SEC11C STX4 KAT7 RAB14 RAB31 SPCS2 HSP90AB1 VDAC2 RBBP6 NPTN UQCRB DENND2B TFPI2 HADHA MPO INTS3 PARP12 AP1M1 LDHA SUSD2 GSTM3 DNAJA2 NT5DC2 RBM5 ACADVL UTP20 SMS CHURC1-FNTB NOTCH2 EP300 DLD EFEMP1 TARDBP SLC13A4 MYL12B DHPS RPL6 S100A11 CPT1A COPA BTN3A3 MAP1A KLF6 MATN2 STOM TRAM2 MEF2A PEX3 TNNT1 FTH1 TMEM131L GJB6 EIF4EBP2 TBP PLS3 ESYT1 PRKCSH NUP133 KMT2C BCL2L2 ELF2 DDB1 HSPB7 RPS6 EIF4B CAPG UBC PARK7 IMMT CYP17A1 VMP1 CELA3A MYO10 PMEPA1 VASH1 TRAPPC3 SORBS1 TCN1 FOXRED2 SRSF4 SQOR LCN2 TIAL1 CLDN1 ATP13A3 DBNDD1 HMGN3 SUMO1 SMC6 S100A7 CD68 ITFG1 TNC BMP2 RPL32 USP11 ACAA2 COPZ1 SEC31A PHLDA1 ADK APP DNASE1L1 IGF2 CD164 OGN DOP1B PPIB DNAJA1 ARID4B EIF3B UBN1 MRFAP1L2 AKR1B1 KDM2A PNKP SLC25A3 DTX3L WSB1 ERMP1 THBS1 STX11 MFSD11 PTPN18 DENND4C PNISR IDE CDKN1A PNO1 TP63 ENPP2 ACTA2 TCTA GABRE PCBP4 HMGB2 CENPN FASN CSH1 FBLN1 SPAG7 CLK1 SELE MRPL39 DYNLT3 CDH11 PSMD4 RGPD5 LYZ IGFBP3 LRP11 TPM1 CCDC34 SRP72 ACACB BEND5 LPIN2 PTPRK ATP5F1B GLUL RPL7A F11R MPC2 ATF4 NDUFC2 IFI16 ALDH1A1 KYNU SAA1 TAOK2 CHGB LGMN DLG2 PALM2AKAP2 MARCKSL1 WASF2 GMPR LMNB1 NUB1 KDELR2 DHX9 CTSS TM7SF3 YWHAZ DDX21 PLA2G1B AHCY ACTR1A DEK ACTC1 UNC93B1 RAB8A SPTBN1 MGP EIF3E ADIPOR2 ENSA CD36 RNF38 THY1 SF3B2 CGGBP1 ARF6 MGAT4B BMX RPS16 DHCR24 MTMR3 ALDH3A1 PCK1 HOXB9 CAST GCG CCT3 GNL3L SRM PLPP2 MAPK1 RPS21 HSPE1 SNRNP70 RBMX RPS15A WFDC2 OSBP RAB11A TTF2 ZNF142 ABCC5 GATAD2A CREB3L1 RPL34 JAK1 RNF114 DNM1 FBXO7 LSP1 DAG1 SF3B1 LAPTM4B NPC2 LAMC2 CGB3 GTF2H3 ZCCHC17 BAZ2B PILRB CTRB1 TTR BTBD1 RPS2 LRRC59 EIF4H KLF2 GNLY IL1B IGF1 NEO1 RASSF1 AP4B1 PAICS STK25 NCAPD2 SLC71A2 OMG NUP88 FZD4 PLIN3 SPCS3 REG1B TFF3 DSTN BRI3 RPL27A MDH1 PPM1B USP5 GPRC5A OFD1 MAZ HCFC1 CP ALDH6A1 FCER1G KLK6 SOX9 PARP6 TERF2IP ATP6V0D1 LAPTM4A POU2AF1 DDIT3 LNX1 ZC3H11A CHI3L1 AP1M2 CEACAM5 ZXDC CD69 ZBTB45 SMARCD2 CTSL CNOT11 PTP4A1 HNRNPUL1 AMFR SSB CDYL TPP1 GPS2 TMEM135 OS9 DNAJC14 FARP1 HIPK2 BCAS2 GREM1 BTF3 GPR107 PTPN12 RTN1 GAB1 CALM2 TPO EEF2 TACC2 THAP12 SET NUDT5 SQSTM1 EPRS1 HMGA1 NCAPG ADRM1 ELMO2 MAPK8IP2 BAP1 SEPTIN7 TFRC CORO1C IL33 STX8 KCNN3 GRN CEP170 CELF1 CRYBA2 YY1AP1 UQCRFS1 QSOX1 MS4A3 TMEM138 MVP GNB2 GNAI2 CLTC TM9SF3 SFTPA1 NPDC1 YWHAG RPL11 INS-IGF2 SMARCB1 OGDH NR3C1 WDR13 EIPR1 CAPZB KMT5B CTSZ RPL19 PSMC1 CAND1 PSMB5 POLR2J ABCE1 CCNB1IP1 PTK2B PPP1R15A TMED10 ECM1 SLC38A5 CCNH LGALS4 ACO2 SFSWAP CLNS1A COQ6 CCN1 TTN TMED1 EMC7 SEC61A1 RAPGEFL1 ATP2C1 HUWE1 HP1BP3 ATXN2L PSEN1 KLF9 IGSF3 IDI1 REG1A SDC4 MBTPS1 PRPF38B SLC25A23 OAZ1 MKRN1 UAP1 TIA1 CXADR STT3A TGFB1 CHERP ARMH3 SHKBP1 NDRG1 NPTX1 NOSTRIN PFKL CNDP2 FABP1 DCTN4 YPEL3 PLXNB1 UCHL1 CD81 SMOX MLEC RARRES1 CLIP3 ZNF207 ST6GALNAC4 AKAP9 COQ8A ACP3 MAP2 VCAN ATMIN BSG PTOV1 FERRY3 RBMS1 MID1 GORASP2 LASP1 PCM1 POLR3E RBM23 VMA22 SLC35B1 AP1G1 NENF HEBP2 CYP4F22 FEZ2 MRPL28 RAPGEF5 LIMA1 CLDN3 NBN BAG3 IRF1 ARFGAP2 KRT15 KISS1 CHI3L2 YAP1 CYP2S1 PTPN4 SPINK7 MRPL36 CHCHD6 ECH1 CHMP5 INPP5D MRPS27 SP110 ARHGDIA MAP1LC3A LIMS2 ASPN VAMP1 PLCG1 TM9SF2 SERPINB1 PTGDS CYCS CCND2 WIPI1 PAQR8 MAPK8IP3 SYNGR1 EDEM1 MYL2 KRR1 PCSK1N RFWD3 WRAP53 PRM1 PDCD6IP COX4I1 COMP FAM20B TMEM176B NLN DCN RFX5 ARHGAP12 ATP6V1C1 PGAM1 ASNS RASSF2 S100A8 SMARCD3 ZNF384 FGF18 RAP1A IGSF8 PYROXD1 GDE1 CIZ1 ADGRE5 HEXB SLC2A1 ANXA1 HOOK2 PSME1 UBA2 SLC39A6 ITGA6 MYL12A DDX17 HNRNPF EIF3L ITGA3 NUP214 EMP1 ATP5MK LUC7L CUL3 CDKN2D FLOT1 BAIAP3 B3GAT3 TBL1X ABR TES SRSF6 EIF3H
